Source: Rummagene, which extracts columns of genes from supplementary tables. Genes are given as human symbols even where the study used another organism, and not in the table's order.

Genes (8): C12orf57 C2 C3 C4A C5 C6 C7 C9
Column: 41467_2024_53735_MOESM12_ESM.xlsx-Sup_Fig_3-raf1b-NGC

Paper: PMC11535530
